Paper: PMC3840307
Gene lists read by software from the paper's tables and supplementary files (Rummagene). Names were converted to human gene symbols, whatever the organism studied; row order is not kept.

Column: mst148.nxml--Genes
Caption: genes, we identified a number of cases with significant differences between the two groups (**table 3**)  Genes That Potentially Show Differences between the Two Populations in Escape ProfileUSP9XATP6AP1MPP1SASH3TBL1XHUWE1MORF4L2CXorf21LOC550643LAMP2SMC1AVBP1SLC38A5BCORSLC25A5CA5BP1
Genes (37): ARHGAP4 G6PD ABCB7 ELK1 FLNA DMD DKC1 APEX2 GDI1 DNASE1L1 CYBB GPR174 ALG13 EIF1AX ATP7A GEMIN8 BTK INTS6L DOCK11 CTPS2 EDA2R ARMCX3 FTSJ1 GRIPAP1 ATP6AP2 DDX3X EIF2S3 CDK16 FAM3A APOO BCOR EBP ATP6AP1 ELF4 CCDC22 CD99L2 AIFM1

Column: mst148.nxml--Genes_1
Genes (39): IGBP1 PGK1 MAGED1 RENBP PQBP1 HUWE1 RBM3 PIN4 MAP7D3 IDS PJA1 PIR MAP7D2 IRAK1 MED14 PRKX PDK3 MAGEH1 PDHA1 MTMR1 MED12 MORF4L2 PUDP MID1IP1 PIM2 SASH3 MSL3 P2RY10 HCFC1 RNF113A NSDHL PLXNA3 SAT1 MAGED2 LAMP2 RPL10 HAUS7 MPP1 MBNL3

Column: mst148.nxml--Genes_2
Genes (31): SMC1A SNX12 SLC38A5 TSR2 SLC25A5 TMEM187 UBL4A TBC1D25 ZFX XIAP SLC25A43 WWC3 UBA1 SH3BGRL ZC4H2 TXLNG UTP14A SEPTIN6 ZMYM3 VBP1 TBL1X TLR7 SH3KBP1 USP9X TCEAL4 TRAPPC2 SUV39H1 STS ZNF275 SYN1 ZNF75D

Column: mst148.nxml--Gene
Genes (14): SASH3 USP9X VBP1 ATP6AP1 SLC38A5 TBL1X SMC1A LAMP2 HUWE1 SLC25A5 BCOR MORF4L2 MPP1 TASL
